Source: Rummagene, which extracts columns of genes from supplementary tables. Genes are given as human symbols even where the study used another organism, and not in the table's order.

Genes (10): ENPP1 ENPP6 MYB NOVA1 OTOGL TBC1D32 TCTN3 XKR5 XPNPEP1 YIPF5
Column: pone.0323328.s004.pdf-0-Genes

Paper: PMC12157092
